Source: Rummagene, which extracts columns of genes from supplementary tables. Genes are given as human symbols even where the study used another organism, and not in the table's order.

Genes (2173): A4GALT, AARS1, ABCA6, ABCE1, ABHD12, ABHD17A, ABHD3, ABI1, ABRACL, ACAA2, ACAP2, ACAT2, ACBD3, ACBD6, ACIN1, ACOT9, ACOXL, ACP5, ACSL1, ACSL3, ACTB, ACTG1, ACTR2, ACTR3, ACY3, ADA, ADAM8, ADGRG1, ADISSP, ADM, ADORA2A, ADPRS, ADTRP, AEN, AFF3, AFF4, AFTPH, AGGF1, AGPAT2, AGPAT3, AHNAK, AHR, AHRR, AHSA1, AICDA, AK1, AKAP13, AKAP8L, AKIRIN1, AKIRIN2, AKR1A1, AKR1B1, AKR7A2, ALDH18A1, ALDOA, ALG2, ALKBH7, ALOX5AP, AMD1, ANAPC10, ANAPC11, ANAPC16, ANKHD1, ANKLE2, ANKRA2, ANKRD10, ANKRD11, ANKRD12, ANLN, ANP32B, ANXA11, ANXA2, ANXA5, AP1G1, AP1S1, AP1S2, AP2M1, AP2S1, AP5Z1, APIP, APLP2, APOBEC3B, APOBEC3C, APOBEC3G, APOC1, APOD, APP, APPL1, APRT, AQP3, ARF4, ARF5, ARF6, ARFIP1, ARGLU1, ARHGAP10, ARHGAP24, ARHGAP25, ARHGAP9, ARHGDIB, ARHGEF3, ARHGEF7, ARID3A, ARID4A, ARID4B, ARID5A, ARID5B, ARL14EP, ARL2, ARL2BP, ARL4C, ARL5A, ARL6IP1, ARL6IP4, ARL6IP5, ARL8B, ARLN, ARMCX3, ARMCX6, ARPC1A, ARPC1B, ARPC2, ARPC3, ARPC5, ARPC5L, ARPP19, ARRDC1, ARRDC3, ARSA, ASB1, ASB2, ASF1B, ASNS, ASPM, ATAD2, ATAD2B, ATF3, ATF4, ATF5, ATF7IP, ATG101, ATG4D, ATOX1, ATP1B3, ATP2B1, ATP5F1B, ATP5F1C, ATP5F1D, ATP5F1E, ATP5IF1, ATP5MC1, ATP5MC2, ATP5MC3, ATP5ME, ATP5MF, ATP5MG, ATP5MJ, ATP5MK, ATP5PF, ATP5PO, ATP6V0C, ATP6V0D1, ATP6V0E1, ATP6V1F, ATP6V1G1, ATRAID, ATXN1L, ATXN2L, AUP1, AURKA, AURKAIP1, AURKB, AZIN1, B2M, B3GAT3, B4GALT4, BAG1, BAG3, BANF1, BANP, BASP1, BATF, BAZ1A, BAZ1B, BBC3, BBLN, BCL10, BCL2, BCL2A1, BCL2L1, BCL2L11, BCL2L12, BCLAF1, BDP1, BFAR, BHLHE40, BID, BIK, BIRC3, BIRC5, BIRC6, BLK, BLNK, BLOC1S1, BLVRB, BRCA2, BRD2, BRD4, BRD8, BRK1, BSG, BST2, BTAF1, BTF3, BTG1, BTG2, BUB1, BUB3, BZW1, C11orf24, C12orf57, C12orf75, C14orf119, C19orf53, C1QBP, C1orf50, C1orf52, C4orf46, C5orf24, C5orf34, C8orf88, C9orf78, CA5A, CACYBP, CALM1, CALM2, CALM3, CALR, CAMK2D, CAMLG, CAMTA2, CAP1, CAPG, CARHSP1, CARS1, CASP3, CAST, CAVIN3, CBR1, CCAR1, CCDC107, CCDC12, CCDC124, CCDC167, CCDC174, CCDC32, CCDC34, CCDC50, CCDC59, CCDC69, CCDC85B, CCDC88A, CCDC88C, CCDC90B, CCL22, CCL3, CCL4, CCM2, CCNA2, CCNB1, CCNB1IP1, CCNB2, CCND2, CCNDBP1, CCNG2, CCNH, CCNI, CCNL1, CCNQ, CCR10, CCR7, CCRL2, CCS, CCSER2, CCT2, CCT3, CCT4, CCT8, CD164, CD1C, CD27, CD37, CD40, CD44, CD47, CD48, CD52, CD55, CD58, CD59, CD63, CD68, CD69, CD7, CD70, CD74, CD79A, CD79B, CD80, CD82, CD83, CD9, CD99, CDC20, CDC23, CDC25B, CDC37L1, CDC42EP3, CDC42SE2, CDCA3, CDCA5, CDCA8, CDK1, CDK11A, CDK16, CDK2AP2, CDK4, CDK7, CDK9, CDKN1A, CDKN1B, CDKN2AIP, CDKN2C, CDKN2D, CDKN3, CEBPG, CEBPZ, CEBPZOS, CELF2, CENPA, CENPC, CENPE, CENPF, CENPM, CENPN, CENPU, CENPW, CEP15, CEP55, CEP57, CERT1, CFAP20, CFDP1, CFL1, CFL2, CFLAR, CGAS, CGGBP1, CHAC1, CHCHD1, CHCHD10, CHCHD2, CHD1, CHD2, CHD4, CHGB, CHIC2, CHMP4B, CHORDC1, CHPF, CHST11, CHST7, CHTF8, CHTOP, CIAO2A, CIAO2B, CIITA, CIRBP, CISD2, CITED2, CKAP2, CKAP2L, CKB, CKLF, CKS1B, CKS2, CLASRP, CLDND1, CLEC17A, CLEC2B, CLIC1, CLINT1, CLK1, CLK3, CLK4, CLPP, CLPTM1L, CLSPN, CLTC, CMC2, CMIP, CNBP, CNIH4, CNPY3, CNTRL, COA3, COA4, COA6, COA7, COCH, COL19A1, COL9A3, COMMD6, COMMD7, COPE, COPRS, COPS3, COPS5, COPS9, COPZ1, COQ9, CORO1A, COTL1, COX14, COX17, COX4I1, COX5A, COX5B, COX6A1, COX6B1, COX6C, COX7A2, COX7B, COX7C, COX8A, COXFA4, CPEB4, CPNE3, CREB3, CREBRF, CRELD2, CREM, CRIP1, CRIP2, CRNKL1, CRTC2, CRYAB, CRYM, CSK, CSNK1A1, CSNK1D, CSNK1G3, CSRNP1, CST3, CST7, CSTB, CTCF, CTLA4, CTNNAL1, CTSH, CTSZ, CUTA, CWC25, CX3CL1, CXCR3, CXCR4, CXCR5, CXXC5, CYB561A3, CYB5R3, CYBA, CYBC1, CYC1, CYCS, CYLD, CYP1A1, CYP1B1, CYSTM1, CYTH1, CYTIP, CZIB, DAD1, DAPP1, DAZAP2, DBF4, DBI, DBN1, DBP, DCTN2, DCTN4, DCTPP1, DCXR, DDB2, DDHD1, DDIT3, DDIT4, DDT, DDX17, DDX21, DDX24, DDX39A, DDX3X, DEDD2, DEK, DENND4A, DENND6B, DEPDC1, DERL1, DERL3, DGCR6L, DHFR, DHRS3, DHRS7B, DHRS9, DHRSX, DHTKD1, DHX15, DIAPH1, DIAPH3, DLGAP5, DNAJA1, DNAJA2, DNAJA4, DNAJB1, DNAJB2, DNAJB4, DNAJB6, DNAJB9, DNAJC1, DNAJC19, DNAJC2, DNAJC25, DNAJC3, DNASE1L3, DNMT1, DNMT3A, DNPH1, DOCK8, DOK1, DOK3, DPP7, DPY30, DR1, DRAM1, DRAP1, DRC7, DRC9, DTYMK, DUSP1, DUSP10, DUSP11, DUSP2, DUSP23, DUSP26, DUSP4, DUT, DYNC1H1, DYNLL1, DYNLRB1, DYNLT1, DYRK1B, E2F7, EAF2, EAPP, EBI3, EBNA1BP2, ECHS1, EDC3, EDF1, EEA1, EED, EEF1A1, EEF1B2, EEF1D, EEF1G, EEF2, EGR1, EGR2, EHD1, EHMT1, EI24, EID1, EIF1, EIF2AK4, EIF2B2, EIF3A, EIF3E, EIF3H, EIF3K, EIF4A1, EIF4A2, EIF4EBP1, EIF4ENIF1, EIF4G1, EIF5, EIF5A, EIF6, ELF1, ELF2, ELOB, ELOF1, ELOVL5, ELP1, EMC6, EMC8, EMC9, EMD, EML4, EMP3, ENO1, ENTPD1, ENY2, EPC1, EPSTI1, ERF, ERG28, ERGIC3, ERH, ERLEC1, ETFB, EVL, EYA2, EZH2, EZR, F12, FAAP20, FABP5, FAM111A, FAM111B, FAM133B, FAM241A, FAM50A, FAM76B, FAS, FAU, FBXL3, FBXW7, FCER1G, FCHO1, FCMR, FCRLA, FDXR, FEN1, FGR, FIBP, FILIP1L, FKBP11, FKBP1A, FKBP2, FKBP4, FKBP8, FLNA, FLOT1, FLT1, FMC1-LUC7L2, FNBP1, FNBP4, FNDC3A, FNIP1, FOS, FOSB, FOXN2, FOXO3, FOXP1, FTH1, FTL, FUCA1, FUS, FXYD5, FYRD1, GAB1, GABARAP, GABARAPL2, GADD45A, GADD45B, GADD45G, GADD45GIP1, GAPDH, GCHFR, GCSH, GDF15, GEM, GGCT, GGNBP2, GGT1, GHITM, GINM1, GINS2, GLA, GLG1, GLRX, GLRX2, GLS, GMFG, GNG10, GNG2, GNG5, GNL1, GNPTAB, GOLGB1, GOLPH3, GOPC, GOT1, GPAA1, GPBP1, GPBP1L1, GPCPD1, GPHRB, GPI, GPN3, GPNMB, GPR157, GPR18, GPSM3, GPX1, GRAMD4, GRB2, GRHPR, GRK4, GRN, GSTK1, GSTP1, GTF2B, GTF2H5, GTF2I, GTF3A, GTF3C6, GTSE1, GUK1, GYPC, H1-0, H1-2, H1-4, H1-5, H2AC14, H2AC16, H2AC20, H2AC6, H2AJ, H2AX, H2AZ1, H2AZ2, H2BC18, H3-3A, H3-3B, H4C3, HAX1, HBP1, HCFC1, HCST, HDAC5, HDDC2, HDIP1, HEBP2, HELLS, HERPUD1, HHEX, HIGD2A, HIKESHI, HINT1, HINT2, HLA-A, HLA-B, HLA-C, HLA-DMA, HLA-DMB, HLA-DPA1, HLA-DPB1, HLA-DQA1, HLA-DQB1, HLA-DRA, HLA-DRB1, HLA-DRB5, HLA-E, HM13, HMCES, HMGA1, HMGB1, HMGB2, HMGB3, HMGN2, HMGN3, HMGXB3, HMGXB4, HMMR, HMOX1, HNRNPA1, HNRNPA2B1, HNRNPAB, HNRNPC, HNRNPD, HNRNPDL, HNRNPF, HNRNPH3, HNRNPK, HNRNPL, HNRNPLL, HNRNPUL1, HP1BP3, HPCAL1, HROB, HSBP1, HSH2D, HSP90AA1, HSP90AB1, HSP90B1, HSPA12B, HSPA1A, HSPA1B, HSPA4, HSPA5, HSPA6, HSPA8, HSPA9, HSPB1, HSPD1, HSPE1, HSPH1, HTATIP2, HTT, HUWE1, HVCN1, IAH1, ICAM1, ICAM2, ICAM3, ID2, ID3, IDH2, IER2, IER3, IER5, IFI16, IFI27, IFI27L2, IFITM1, IFITM10, IFITM2, IFNAR2, IFNGR1, IFNGR2, IFNLR1, IFRD1, IFT25, IFT57, IGF2BP3, IGFLR1, IGLL5, IL10, IL15RA, IL16, IL18BP, IL21R, IL24, IL2RB, IL2RG, IL32, IL40, IL4I1, ILK, ILKAP, IMP3, ING1, INO80, INPP1, INPP5F, INSIG1, INTS6, IP6K2, IQGAP1, IQGAP2, IRAG2, IRF1, IRF4, IRF5, IRF8, ISCA2, ISCU, ISG20, IST1, ITGA4, ITGAL, ITGB1BP1, ITGB7, ITM2B, ITSN2, JADE2, JAK1, JAML, JCHAIN, JMJD1C, JMJD6, JPT1, JSRP1, JTB, JUN, JUNB, JUND, KANSL2, KATNA1, KATNB1, KBTBD8, KCNK9, KCNN4, KDELR1, KDELR2, KDM2B, KDM5A, KDM6B, KIF11, KIF14, KIF20B, KIF22, KIF2C, KIF5B, KIFC1, KLF10, KLF6, KLF9, KLHL24, KLHL42, KLK1, KMT2E, KNSTRN, KPNA2, KRAS, KRCC1, KRT10, KRT17, KRT5, KRTCAP2, KTN1, LAG3, LAGE3, LAMTOR2, LAMTOR4, LAPTM4A, LAPTM5, LAT2, LBH, LCK, LCOR, LCP2, LDHA, LDHB, LDLRAD4, LGALS1, LGALS3, LILRA4, LILRB4, LIMD2, LIMS1, LITAF, LMAN2, LMBRD1, LMNA, LMO4, LMO7, LONP2, LOXL3, LPIN1, LPXN, LRIF1, LRP10, LRP5, LRPAP1, LRRC32, LRRC59, LRRFIP1, LSM10, LSM14A, LSM2, LSM4, LSM6, LSM7, LSP1, LTA, LTAP1, LTBP3, LUC7L, LY6E, LY75, LY9, LYL1, LYPLA1, LYRM2, LYSMD2, LYST, M6PR, MACROH2A1, MAD1L1, MAD2L1, MAD2L1BP, MAF1, MAFF, MAGEB1, MAN1A1, MANF, MAP1LC3A, MAP1LC3B, MAP1S, MAP2K3, MAP3K8, MAPK1IP1L, MAPK6, MARCKS, MARCKSL1, MASTL, MAT2B, MATR3, MBD4, MBIP, MBNL1, MBNL2, MBP, MCL1, MCM7, MCUB, MDH2, MDM2, MEA1, MEAF6, MECP2, MED10, MED19, MEF2B, MEF2C, MEIS2, MELTF, METTL26, METTL2A, METTL2B, METTL5, MFSD2A, MGAT1, MGLL, MGST3, MICOS13, MIEN1, MIF, MIF4GD, MIOS, MIPEP, MIS18BP1, MKI67, MKRN1, MLEC, MND1, MOB1A, MOB4, MORF4L2, MPC1, MPEG1, MPG, MPHOSPH8, MPLKIP, MPV17, MRFAP1, MRPL11, MRPL14, MRPL16, MRPL17, MRPL18, MRPL20, MRPL21, MRPL23, MRPL27, MRPL28, MRPL33, MRPL34, MRPL36, MRPL41, MRPL44, MRPL49, MRPL51, MRPL52, MRPL57, MRPS12, MRPS15, MRPS2, MRPS24, MRPS26, MRPS30, MRPS34, MRPS6, MS4A1, MS4A6A, MT-ATP6, MT-ATP8, MT-CO1, MT-CO2, MT-CO3, MT-CYB, MT-ND1, MT-ND2, MT-ND3, MT-ND4, MT-ND4L, MT-ND5, MT-ND6, MT1A, MT1E, MT1F, MT1G, MT1H, MT1M, MT1X, MT2A, MT3, MTCH2, MTDH, MTHFD2, MTIF3, MTLN, MTPN, MTSS1, MTSS2, MVD, MXD1, MYADML2, MYC, MYCBP2, MYDGF, MYH9, MYL12A, MYL6, MYL9, MYO1G, MZB1, MZT1, MZT2B, N4BP2L2, NAA10, NAA15, NAA16, NAA38, NABP1, NABP2, NACA, NADK, NAE1, NAGK, NAMPT, NAP1L1, NASP, NAXE, NBPF10, NCAPD2, NCAPH, NCF1, NCF4, NCOA3, NCOR1, NDE1, NDFIP1, NDUFA1, NDUFA11, NDUFA12, NDUFA13, NDUFA2, NDUFA8, NDUFAB1, NDUFAF3, NDUFB1, NDUFB10, NDUFB11, NDUFB2, NDUFB3, NDUFB4, NDUFB5, NDUFB6, NDUFB7, NDUFC1, NDUFS2, NDUFS5, NDUFS6, NDUFS7, NDUFS8, NDUFV2, NECAP2, NEDD8, NEU1, NFAT5, NFATC1, NFATC2, NFE2L2, NFKB2, NFKBIA, NFKBID, NFKBIE, NFKBIZ, NFYB, NHP2, NIBAN3, NICOL1, NIFK, NIN, NINJ1, NIPBL, NKAP, NMB, NME1-NME2, NOAZFP, NOB1, NOP14, NOP16, NOP58, NPC2, NPM1, NR1D1, NR2F6, NR3C1, NR4A1, NR4A2, NR4A3, NRBF2, NRBP1, NSFL1C, NSMCE1, NSMCE3, NT5C, NTMT1, NUCKS1, NUCLEOLIN, NUDT1, NUDT22, NUDT4, NUDT5, NUDT8, NUFIP1, NUSAP1, NUTF2, NXF1, NXT1, OBI1, OCIAD2, ODC1, OFD1, OGA, OGT, OIP5, OPTN, ORAI2, ORC5, ORC6, ORMDL2, OSBPL8, OSER1, OSGEP, OST4, OSTF1, OTUB1, OTUD5, P2RY10, P2RY11, P4HA2, P4HB, PA2G4, PABPC1, PABPN1, PADI2, PAFAH1B1, PAFAH1B3, PAICS, PAIP2, PAK2, PANK2, PAPOLA, PARP1, PARP15, PAX9, PAXBP1, PCBD1, PCBP1, PCED1B, PCGF1, PCLAF, PCM1, PCNA, PCSK1N, PDAP1, PDCD1, PDCD4, PDCD5, PDCD6, PDE4A, PDE4DIP, PDGFA, PDIA4, PDIA6, PDLIM1, PDLIM7, PDPK1, PDRG1, PEBP1, PELI1, PER1, PEX11B, PFDN2, PFDN5, PFN1, PGAM1, PGK1, PGLS, PHB1, PHEX, PHF14, PHF19, PHF20, PHF20L1, PHIP, PHKB, PHLDA2, PHLDA3, PHPT1, PHTF1, PI4K2A, PIF1, PIGR, PIK3AP1, PIK3IP1, PIM1, PIM2, PIM3, PIN1, PIN4, PIP4P1, PIP5K1B, PKM, PKMYT1, PLA2G2D, PLAU, PLCG1, PLCG2, PLEC, PLEKHF1, PLEKHF2, PLEKHG6, PLK1, PLK2, PLK3, PLP2, PLXNB2, PMAIP1, PNISR, PNOC, PNPLA8, PNRC1, POLD4, POLE4, POLR2A, POLR2D, POLR2F, POLR2I, POLR2J, POLR2K, POLR2L, POLR3GL, POLR3K, POMP, POP7, POU2F2, PPDPF, PPIA, PPIB, PPIF, PPIG, PPIL4, PPM1A, PPM1D, PPP1CA, PPP1CC, PPP1R15A, PPP1R2, PPP2CA, PPP4C, PPP4R2, PPP4R3B, PPTC7, PRC1, PRDM1, PRDM2, PRDX1, PRDX2, PRDX3, PRDX4, PRDX5, PRDX6, PREB, PRELID1, PRF1, PRKAB1, PRKAR1A, PRKDC, PRMT1, PRMT2, PRMT9, PRPF38B, PRPF40A, PRPSAP2, PRR11, PRR14, PRR7, PRRC2C, PRRG4, PRXL2A, PSAP, PSAT1, PSMA4, PSMA5, PSMA6, PSMA7, PSMB10, PSMB3, PSMB6, PSMB8, PSMB9, PSMD11, PSMD12, PSMD6, PSMD7, PSME1, PSME2, PSMG1, PSMG2, PSPC1, PTEN, PTGER4, PTHLH, PTMA, PTMS, PTP4A1, PTPN1, PTPN6, PTPN7, PTPRC, PTPRCAP, PTPRE, PTPRN2, PTTG1, PYCARD, PYCR1, PYURF, RAB10, RAB11B, RAB11FIP1, RAB14, RAB1A, RAB20, RAB24, RAB2A, RAB30, RAB31, RAB5C, RAB5IF, RAB6A, RAB8B, RAB9A, RABAC1, RABGAP1L, RABGGTB, RAC2, RACK1, RAD21, RAD23A, RAD9A, RAE1, RALA, RALBP1, RAMP1, RAN, RANBP1, RANBP3, RAP1B, RAPGEF1, RARA, RARG, RARRES2, RASAL1, RASGEF1B, RASGRP3, RASSF6, RB1, RBBP7, RBM25, RBM3, RBM33, RBM39, RBM4, RBM48, RBM5, RBM8A, RBPJ, RBX1, RC3H1, RCSD1, RDX, REEP5, REL, RELB, RENBP, REPIN1, RESF1, REST, REV3L, REX1BD, RGCC, RGS1, RGS10, RGS12, RGS13, RGS16, RGS2, RGS3, RHBDD2, RHBDL1, RHEB, RHEX, RHOB, RHOC, RHOD, RHOG, RHOH, RIC8A, RILPL2, RIMKLB, RINT1, RIOK2, RIOK3, RIPK2, RIPOR1, RMC1, RNASE6, RNASEH2A, RNASEH2C, RNASEK, RNF114, RNF126, RNF130, RNF139, RNF175, RNF19A, RNF213, RNF7, RNH1, ROCK1, ROMO1, RP9, RPA3, RPL10, RPL10A, RPL11, RPL12, RPL13, RPL13A, RPL14, RPL15, RPL17, RPL18A, RPL19, RPL21, RPL22, RPL22L1, RPL23, RPL23A, RPL24, RPL26, RPL26L1, RPL27, RPL27A, RPL28, RPL29, RPL3, RPL30, RPL31, RPL32, RPL34, RPL35, RPL35A, RPL36, RPL36A, RPL36AL, RPL37, RPL37A, RPL38, RPL39, RPL39L, RPL4, RPL5, RPL6, RPL7, RPL7A, RPL8, RPL9, RPLP0, RPLP1, RPLP2, RPN2, RPP30, RPP38, RPS10, RPS11, RPS12, RPS13, RPS14, RPS15, RPS15A, RPS16, RPS18, RPS19, RPS2, RPS20, RPS21, RPS23, RPS24, RPS25, RPS26, RPS27, RPS27A, RPS27L, RPS28, RPS29, RPS3, RPS3A, RPS4X, RPS5, RPS6, RPS6KB2, RPS7, RPS8, RPS9, RPSA, RRAD, RRAGC, RRBP1, RRM2, RRM2B, RRP12, RSBN1, RSBN1L, RSF1, RSL1D1, RSL24D1, RSPRY1, RSRC2, RTL8C, RTN4, RUBCNL, RUNX1, RUNX3, RXRA, RYBP, S100A10, S100A11, S100A13, S100A4, S100A6, SAFB2, SAMSN1, SAP30BP, SARAF, SART3, SASH3, SAT1, SAV1, SCAF11, SCAMP2, SCAND1, SCO2, SCOC, SCP2, SDCBP, SDF2L1, SDF4, SDHA, SEC11C, SEC61A2, SEC61B, SEC61G, SEC62, SECISBP2, SELENOK, SELENOM, SELENOS, SELENOT, SEPHS2, SERF2, SERINC1, SERP1, SERPINB9, SERPINE1, SERPING1, SERPINH1, SERTAD1, SERTAD2, SESN1, SET, SETD4, SETX, SF1, SF3B1, SF3B6, SFI1, SFPQ, SFRP2, SFT2D1, SFTPB, SGCE, SGK1, SGPP1, SGPP2, SH3BGRL, SH3BGRL3, SHARPIN, SHCBP1, SHMT2, SIAH1, SIGIRR, SINHCAF, SIRAL2, SIT1, SIVA1, SKIL, SKP1, SLBP, SLC1A5, SLC20A1, SLC23A2, SLC25A13, SLC25A19, SLC25A25, SLC25A3, SLC25A39, SLC25A5, SLC2A8, SLC38A1, SLC38A2, SLC3A2, SLC43A3, SLC52A2, SLC61A1, SLC75A1, SLC7A5, SLC7A6, SLCO4A1, SLCO5A1, SLIRP, SLTM, SMAP1, SMAP2, SMARCB1, SMARCC2, SMC1A, SMC2, SMC3, SMC4, SMC6, SMCHD1, SMCO4, SMIM12, SMIM30, SMNDC1, SMS, SNAI1, SNF8, SNRNP25, SNRNP70, SNRPB, SNRPC, SNRPD1, SNRPD2, SNRPD3, SNRPE, SNRPF, SNRPG, SNX3, SNX5, SNX8, SNX9, SOCS1, SOCS3, SOD1, SON, SOX7, SP140, SP3, SPAG1, SPAG9, SPC25, SPCS2, SPCS3, SPG21, SPI1, SPIB, SPN, SPPL2A, SPTY2D1, SQLE, SQSTM1, SRA1, SREK1, SRGN, SRP14, SRP68, SRP9, SRRM1, SRRM2, SRSF11, SRSF2, SRSF3, SRSF4, SRSF5, SRSF6, SRSF7, SRSF9, SSBP1, SSBP2, SSR2, SSR3, SSR4, SSRP1, SSU72, ST6GAL1, ST6GALNAC4, STAMBPL1, STARD7, STAT3, STAU1, STIP1, STK10, STK17A, STK17B, STK4, STMN1, STMP1, STOML2, STRBP, STUB1, STX11, STX5, STX7, STXBP2, SUB1, SUMO1, SUN1, SUPT4H1, SUSD1, SUZ12, SWAP70, SYK, SYNCRIP, SYNGR2, SYNJ2, SYPL1, SYS1, TAF1D, TAF7, TAGAP, TAGLN2, TALDO1, TANK, TAP1, TASL, TBC1D10C, TBC1D4, TBCA, TBCB, TCEA1, TCERG1, TCF25, TCF4, TCL1A, TCP1, TCTN1, TCTN3, TDG, TECR, TENT4B, TENT5C, TERF1, TERF2IP, TESC, TEX10, TEX30, TFAM, TFDP1, TFEC, TGDS, TGFB1, TGFBR3, TGIF1, THOC3, THOP1, THUMPD2, TIAL1, TIFA, TIGIT, TIMP1, TIPARP, TK1, TLCD1, TLE1, TLK1, TLN1, TM2D3, TM9SF2, TM9SF3, TMA7, TMBIM6, TMC6, TMC8, TMED10, TMED2, TMED9, TMEM106C, TMEM11, TMEM123, TMEM131L, TMEM138, TMEM147, TMEM14A, TMEM14B, TMEM154, TMEM160, TMEM165, TMEM179B, TMEM205, TMEM216, TMEM219, TMEM230, TMEM258, TMEM50A, TMEM59, TMEM60, TMEM70, TMEM9B, TMPO, TMPRSS3, TMSB10, TMSB4X, TMUB1, TNF, TNFAIP3, TNFAIP8, TNFRSF12A, TNFRSF17, TNFRSF18, TNFRSF1B, TNFRSF4, TNFSF14, TNFSF9, TNIP1, TNKS2, TNPO3, TNRC6B, TOM1, TOMM20, TOMM34, TOMM5, TOMM7, TOP1, TOP2A, TOX4, TP53I11, TP53I13, TP53I3, TPI1, TPM2, TPM3, TPM4, TPP1, TPR, TPRA1, TPX2, TRA2A, TRA2B, TRABD, TRADD, TRAF1, TRAF2, TRAF3, TRAF4, TRAM1, TRAPPC1, TRAPPC3, TRAPPC5, TRIB1, TRIB3, TRIM69, TRIP10, TRIR, TRMT112, TROAP, TRPM4, TRPT1, TSC22D3, TSC22D4, TSG101, TSLIG2, TSLIG3C, TSPAN14, TSPO, TSPYL2, TSSC4, TSTD1, TUBA1A, TUBA1B, TUBA1C, TUBA4A, TUBB, TUBB2A, TUBB4B, TUBG1, TUT4, TVP23A, TXN, TXNDC11, TXNDC17, TXNIP, TXNL4A, TXNRD1, TYMP, TYMS, TYROBP, U2AF1, U2AF1L4, UBA3, UBA52, UBAC2, UBALD2, UBAP1, UBB, UBC, UBE2B, UBE2C, UBE2D2, UBE2G1, UBE2H, UBE2I, UBE2J1, UBE2J2, UBE2L6, UBE2S, UBE2T, UBE3A, UBL5, UBL7, UBLCP1, UBTD1, UBTF, UBXN1, UBXN4, UCP2, UFC1, UGCG, UIMC1, UPF2, UQCC2, UQCC3, UQCR10, UQCRB, UQCRH, UQCRQ, USB1, USP1, USP10, USP15, USP2, USP22, USP3, USP36, USP47, USP9X, USPL1, UTP23, UVRAG, UXT, VAMP5, VAMP8, VAPB, VCP, VCPKMT, VDAC1, VEZF1, VEZT, VGF, VIM, VOPP1, VPS25, VPS26A, VPS28, VPS35, VPS36, VPS72, VTI1B, WARS1, WAS, WASF2, WASHC3, WDFY1, WDR1, WDR33, WEE1, WHAMM, WIPF1, WIPI2, WNK1, WSB1, WSB2, WTAP, WWC3, XBP1, XPO1, XRCC6, YARS1, YBX1, YIF1A, YIPF4, YME1L1, YPEL3, YPEL5, YTHDC1, YWHAB, YY1, ZBTB1, ZBTB10, ZBTB24, ZBTB32, ZBTB35, ZBTB38, ZBTB43, ZC3H12A, ZC3H15, ZC3H7A, ZC3HAV1, ZCCHC14, ZCCHC8, ZCRB1, ZDHHC12, ZDHHC16, ZEB2, ZFAND2A, ZFAND5, ZFAND6, ZFP36, ZFP36L1, ZFP36L2, ZFR, ZHX2, ZMIZ1, ZMYM5, ZNF10, ZNF106, ZNF217, ZNF236, ZNF24, ZNF267, ZNF292, ZNF296, ZNF326, ZNF331, ZNF354A, ZNF581, ZNF622, ZNF706, ZNF791, ZNF821, ZNG1E, ZNHIT1, ZNRD2, ZSCAN2, ZUP1, ZWINT
Column: 41375_2021_1181_MOESM4_ESM.xlsx-HPRT3-Unnamed_7
Caption: Projection (UMAP), with clusters shown on Fig. S4H–J and cluster features provided in Table **S9**  Table S9

Genes (549): ACTB, ACTG1, AFF3, AICDA, AKR1A1, ALDOA, ANAPC11, ANP32B, ANP32E, ANXA5, ARF1, ARF4, ARHGDIB, ARL6IP1, ARL6IP5, ARPC1B, ARPC5, ASF1B, ASPM, ATF5, ATP5F1B, ATP5F1D, ATP5IF1, ATP5MC1, ATP5MC2, ATP5MC3, ATP5MF, ATP5MK, ATP5PF, ATP6V0B, AURKAIP1, AURKB, B2M, BANF1, BANK1, BATF, BCAS4, BCL2A1, BID, BIK, BIRC5, BLNK, BOLA3, BST2, BTF3, BTG1, BTG2, BUB3, C12orf57, C12orf75, C1QBP, CALM2, CALR, CANX, CCDC85B, CCDC88A, CCL17, CCL22, CCL3, CCL4, CCNA2, CCNB1, CCNB2, CCR10, CCT2, CD19, CD1C, CD22, CD37, CD44, CD47, CD52, CD53, CD63, CD69, CD70, CD74, CD79A, CD79B, CDC20, CDC42, CDCA3, CDCA4, CDCA8, CDK1, CDK2AP2, CDK4, CDKN3, CENPF, CENPM, CENPW, CFL1, CFLAR, CHCHD2, CHPF, CKS1B, CKS2, CNN2, CNPY1, COPE, CORO1A, COTL1, COX17, COX5A, COX6A1, COX6C, COX7A2, COX8A, COXFA4, CRELD2, CRIP1, CTSH, CTSZ, CUTA, CXCL10, CXCR4, CYB5R2, CYBA, CYC1, CYCS, DAD1, DAZAP2, DBI, DDOST, DDX17, DDX21, DDX39A, DDX5, DEK, DERL1, DERL3, DHRS9, DNAJB11, DNAJC3, DNMT1, DTYMK, DUSP2, DUSP22, DUT, EBI3, EDF1, EEF1B2, EEF1D, EIF1, EIF3E, EIF3K, EIF5, EIF5A, ELL2, ELOB, ENO1, ERH, ERLEC1, ERP29, EWSR1, EZR, FABP5, FAU, FBL, FCMR, FCRL5, FEN1, FKBP11, FKBP2, FOS, FOXP1, FTL, GAPDH, GMFG, GNG5, GOT2, GPR183, GPSM3, GRHPR, GSTK1, GTSE1, H1-2, H1-3, H1-4, H1-5, H2AC11, H2AC13, H2AC14, H2AC17, H2AC6, H2AX, H2AZ1, H2AZ2, H2BC11, H2BC12, H3-3A, H3C2, H3C3, H3C4, H3C8, H4C3, HCLS1, HCST, HDLBP, HERPUD1, HIGD2A, HINT1, HLA-A, HLA-B, HLA-C, HLA-DMA, HLA-DMB, HLA-DPA1, HLA-DPB1, HLA-DQA1, HLA-DQB1, HLA-DRA, HLA-DRB1, HLA-DRB5, HLA-E, HM13, HMGA1, HMGB1, HMGB2, HMGB3, HMGN1, HMGN2, HNRNPA1, HNRNPA2B1, HNRNPAB, HNRNPK, HP1BP3, HSP90AA1, HSP90AB1, HSP90B1, HSPA5, HSPA8, HSPD1, HSPE1, ICAM3, IFITM2, IGFLR1, IGLL5, IKZF1, IL2RG, IL5RA, IMPDH2, IRAG2, IRF4, ISCU, ISG20, ITGAE, ITPR2, JCHAIN, JPT1, JUN, KDELR2, KIFC1, KLF6, KPNA2, KRTCAP2, LAPTM5, LAT2, LDHA, LDHB, LGALS1, LIMD2, LMAN1, LMAN2, LSM2, LSM6, LSM7, LSP1, LTA, LTB, LTC4S, LY86, LYAR, MAD2L1, MANF, MDM2, MEF2B, MEF2C, METTL26, MIF, MKI67, MLEC, MORF4L1, MRPL11, MRPL4, MRPL51, MRPS24, MS4A1, MT-ATP6, MT-ATP8, MT-CO3, MT-ND3, MT-ND4L, MT-ND5, MT-ND6, MT2A, MTDH, MYBL2, MYDGF, MYL12A, MYL6, MYL6B, MZB1, MZT2A, MZT2B, NAA10, NAP1L1, NBEAL1, NCF1, NCF4, NDUFA13, NDUFC1, NDUFS5, NDUFV2, NFKBIA, NIBAN3, NME1-NME2, NOP16, NPM1, NUCKS1, NUCLEOLIN, NUDT1, NUSAP1, ODC1, OST4, OSTC, P4HB, PA2G4, PAX5, PCLAF, PCNA, PDCD5, PDIA4, PDIA6, PDLIM1, PFN1, PGAM1, PGK1, PGLS, PHB1, PIGR, PIM2, PKM, PLAC8, PLK1, PLPP5, PMAIP1, PNOC, POLD4, POLR2L, POU2AF1, PPDPF, PPIA, PPIB, PPP1R18, PRDM1, PRDX1, PRDX3, PRDX4, PRELID1, PRMT1, PSAP, PSMA6, PSMA7, PSMB2, PSMB3, PSMB6, PSME2, PTGES3, PTMA, PTPN6, PTPRCAP, PTTG1, RABAC1, RAC2, RAD21, RAN, RANBP1, RASGRP2, RASSF6, RBM17, RBM8A, RCC1, RCSD1, RGS1, RGS10, RGS13, RGS2, RHEX, RILPL2, RNASEK, RNASET2, RPA3, RPL11, RPL12, RPL13, RPL14, RPL18A, RPL19, RPL21, RPL22L1, RPL27A, RPL28, RPL32, RPL34, RPL36AL, RPL38, RPL39, RPL41, RPL5, RPL7A, RPL8, RPLP0, RPLP2, RPN1, RPN2, RPS12, RPS13, RPS18, RPS2, RPS20, RPS21, RPS23, RPS24, RPS26, RPS27, RPS27L, RPS3, RPS3A, RPS4Y1, RPSA, RRM2, RTTN, RWDD1, S100A4, S100A6, SASH3, SAT1, SDF2L1, SEC11C, SEC13, SEC61A1, SEC61B, SEC61G, SEC62, SELENOK, SELENOS, SERBP1, SERF2, SERP1, SH3BGRL3, SIVA1, SLBP, SLC25A5, SLC2A3, SLIRP, SMC4, SMDT1, SMS, SNRPB, SNRPD1, SNRPD2, SNRPE, SNRPF, SNRPG, SPATS2, SPCS1, SPCS2, SPCS3, SPIB, SQSTM1, SRGN, SRPRA, SRSF2, SRSF3, SRSF5, SRSF7, SRSF9, SSR2, SSR3, SSR4, ST6GAL1, STK17B, STMN1, STT3B, SUB1, SYK, SYPL1, TBCA, TCF4, TIMM13, TKT, TMA7, TMBIM6, TMED10, TMED2, TMED9, TMEM106C, TMEM208, TMEM243, TMEM258, TMPO, TMSB10, TMSB4X, TNFRSF13B, TNFRSF17, TOMM22, TOMM5, TOP2A, TPD52, TPI1, TPT1, TPX2, TRAM1, TRMT112, TROAP, TSC22D3, TSPAN12, TUBA1B, TUBA1C, TUBA4A, TUBB, TUBB4B, TXN, TXNDC11, TXNL4A, TYMS, U2AF1, UBA52, UBB, UBC, UBE2C, UBE2J1, UBE2S, UBXN4, UCP2, UQCRQ, VCP, VDAC1, VIM, VPREB3, XBP1, YBX1, YWHAZ, ZBP1, ZFP36, ZFP36L1, ZFP36L2, ZWINT
Column: 41375_2021_1181_MOESM4_ESM.xlsx-HPRT2-Unnamed_7
Caption: Projection (UMAP), with clusters shown on Fig. S4H–J and cluster features provided in Table **S9**  Table S9

Genes (1043): AAAS, AARS1, AASDHPPT, ACADM, ACAP1, ACAT1, ACD, ACOT7, ACTB, ACTG1, ACTL6A, ACTL8, ACTN4, ACTR10, ACTR3, ACYP1, ADH5, ADISSP, ADRM1, AGBL5, AHSA1, AICDA, AIDA, AIMP2, AIP, AK2, AK4, AKIRIN2, AKR1B1, ALDH1A1, ALDH2, ALDOA, ALDOC, ALG8, ALOX5AP, AMD1, ANAPC11, ANKRD17, ANKRD37, ANLN, ANP32A, ANP32E, ANXA2, AP4M1, ARF4, ARGLU1, ARHGAP11A, ARHGAP44, ARHGDIA, ARHGDIB, ARHGEF39, ARID4B, ARL2, ARL6IP1, ARL6IP6, ARLN, ARPC1A, ARPC2, ARPC3, ARPP21, ASB2, ASF1A, ASF1B, ASNS, ASPM, ATAD2, ATAD5, ATF7IP, ATIC, ATP1A1, ATP1B3, ATP5F1A, ATP5F1B, ATP5MC1, ATP5PB, ATP6V0B, ATXN10, AURKA, AURKAIP1, AURKB, B3GAT3, B4GALT3, BANF1, BAZ1B, BCAP31, BCAT1, BCCIP, BCL2L12, BCL6, BCLAF1, BIRC3, BIRC5, BLNK, BLOC1S1, BNIP3, BNIP3L, BRCA1, BRD8, BRIX1, BTG1, BTG2, BTK, BUB1, BUB1B, BUB3, BUD23, BUD31, BZW1, C19orf38, C1QBP, C21orf58, C6orf120, C9orf40, C9orf78, CACYBP, CALM1, CALM2, CALM3, CALR, CAMP, CAMTA1, CAP1, CAPRIN1, CAPZA1, CAPZA2, CARHSP1, CBX3, CBX5, CCDC18, CCDC34, CCDC69, CCDC85B, CCDC86, CCNA2, CCNB1, CCNB2, CCND3, CCNF, CCNH, CCS, CCT2, CCT3, CCT4, CCT5, CCT6A, CCT7, CCT8, CD180, CD22, CD27, CD2AP, CD320, CD37, CD40, CD47, CD48, CD52, CD53, CD63, CD69, CD70, CD72, CD74, CD79A, CD79B, CD81, CD82, CD9, CDC123, CDC20, CDC25B, CDC27, CDC42, CDC45, CDC6, CDCA2, CDCA3, CDCA4, CDCA5, CDCA7, CDCA8, CDK1, CDK2AP2, CDK4, CDK6, CDKN2D, CDKN3, CEBPG, CENPA, CENPE, CENPF, CENPH, CENPK, CENPM, CENPN, CENPP, CENPU, CENPW, CEP350, CEP55, CEP70, CFL1, CHAF1A, CHLSN, CHORDC1, CHRAC1, CISD3, CKAP2, CKAP2L, CKAP5, CKB, CKS1B, CKS2, CLEC2D, CLSPN, CMC2, CMSS1, COA4, COBLL1, COCH, COL5A1, COL9A3, COMTD1, COPS3, COPS5, COPS6, CORO1A, CRIP1, CSE1L, CSRP2, CTNNAL1, CTSC, CTSH, CUX1, CXCR5, CYB561A3, CYBC1, CYC1, CYCS, CYP51A1, DAZAP1, DBF4, DCAF7, DCK, DCTPP1, DCUN1D5, DCXR, DDIT3, DDIT4, DDX21, DDX24, DDX39A, DDX46, DDX5, DEK, DEPDC1, DERA, DERL1, DHFR, DHX9, DIABLO, DIAPH3, DKC1, DLGAP5, DNAJA1, DNAJB1, DNAJC9, DNMT1, DRG1, DSCC1, DSN1, DTL, DTYMK, DUT, DYNLL1, E2F2, E2F5, E2F8, EBNA1BP2, ECHS1, ECT2, EEF1E1, EIF1AX, EIF2B3, EIF2S1, EIF2S2, EIF3I, EIF3M, EIF4A1, EIF4A2, EIF4A3, EIF4E, EIF4EBP1, EIF4G1, EIF5, EIF5A, EIF6, ELL3, ELOC, EMC7, EMD, EMG1, ENO1, ENO2, EPS15, ERH, ESD, ETFA, ETFB, EVL, EWSR1, EXO1, EXOSC3, EXOSC7, EXOSC8, EXOSC9, EZR, FABP5, FAIM, FAM107B, FAM162A, FAM174C, FAM241A, FANCD2, FANCI, FARSA, FARSB, FAS, FBXO5, FCRLA, FDFT1, FDPS, FDX1, FEN1, FGFR1OP2, FGR, FH, FKBP4, FOS, FOSB, FOXM1, FUS, G2E3, G3BP1, GAPDH, GAR1, GART, GCSH, GDI2, GEMIN7, GGCT, GGH, GHITM, GINS2, GLRX2, GM2A, GMNN, GMPS, GNB3, GNG13, GNG7, GNL2, GNL3, GPI, GPR18, GPSM2, GPSM3, GPX4, GSN, GSPT1, GSR, GSTO1, GTF3A, GTPBP10, GTPBP4, GTSE1, H1-0, H1-2, H1-3, H1-4, H1-5, H2AC11, H2AC12, H2AC13, H2AC14, H2AC16, H2AC17, H2AC20, H2AC21, H2AX, H2AZ1, H2AZ2, H2BC18, H3-3B, H3C10, H3C2, H3C3, H4C3, H4C6, HACD3, HADH, HAT1, HAUS8, HCFC1, HCLS1, HDAC2, HDGF, HELLS, HERPUD1, HES6, HILPDA, HJURP, HLA-A, HLA-B, HLA-DPA1, HLA-DQA1, HLA-DRA, HLA-DRB1, HLA-DRB5, HLTF, HMBS, HMG20B, HMGB1, HMGB2, HMGB3, HMGN2, HMMR, HNRNPA0, HNRNPA2B1, HNRNPA3, HNRNPAB, HNRNPD, HNRNPDL, HNRNPF, HNRNPH3, HNRNPK, HNRNPL, HNRNPM, HNRNPR, HNRNPU, HP1BP3, HPRT1, HSH2D, HSP90AA1, HSP90AB1, HSP90B1, HSPA14, HSPA1A, HSPA1B, HSPA5, HSPA8, HSPA9, HSPD1, HSPE1, HSPH1, HTATSF1, HUWE1, HVCN1, ID1, ID3, IDH3G, IER2, IFRD1, IFRD2, IGBP1, IGF2BP3, IGLL1, IGLL5, IL18, ILF2, ILK, IMP3, INCENP, INO80E, INSIG1, INSIG2, INTS13, IPO7, ITM2B, ITPR2, IZUMO4, JCHAIN, JPT1, JUN, JUNB, KDELR1, KIF14, KIF20A, KIF20B, KIF22, KIF23, KIF2C, KIF4A, KIF5B, KIFC1, KLK1, KNL1, KNSTRN, KNTC1, KPNA2, KRAS, LACTB2, LAP3, LAPTM5, LAS1L, LBR, LCP1, LDHA, LDHB, LGALS1, LIG1, LIMD2, LMBRD1, LMNB1, LOXL2, LPP, LPXN, LRPPRC, LRR1, LRRC59, LSM3, LSM4, LSM7, LSP1, LTB, LYAR, LYPLAL1, MACROH2A1, MAD2L1, MAD2L2, MAGOHB, MALSU1, MANF, MARCKSL1, MAT2A, MCL1, MCM10, MCM2, MCM3, MCM4, MCM5, MCM6, MCM7, MCTS1, MDH1, MDH2, MED30, MEF2B, MIDEAS, MIF, MIS18A, MIS18BP1, MKI67, MND1, MORF4L2, MRPL11, MRPL13, MRPL14, MRPL17, MRPL18, MRPL20, MRPL21, MRPL24, MRPL27, MRPL3, MRPL36, MRPL37, MRPL39, MRPL4, MRPL47, MRPL51, MRPS12, MRPS16, MRPS23, MRPS26, MRPS34, MRTO4, MS4A1, MSI2, MT-CO1, MT-ND2, MT-ND5, MT-ND6, MT2A, MTCH2, MTHFD1, MTHFD2, MXD3, MYADM, MYBL2, MYC, MYEF2, MYL12A, MYL12B, MZT2B, NAA10, NAA20, NAA38, NAA50, NAE1, NASP, NCAPD2, NCAPG, NCAPG2, NCAPH, NCF1, NCKAP5, NCOA3, NDC80, NDE1, NDUFA12, NDUFAB1, NDUFAF4, NDUFS2, NDUFS6, NDUFV1, NEIL1, NEIL3, NEK2, NHP2, NIFK, NIT2, NME1, NME4, NOLC1, NOP16, NOP2, NOP56, NOP58, NPM3, NREP, NSD2, NTHL1, NTMT1, NUCB2, NUCKS1, NUCLEOLIN, NUDC, NUDT1, NUDT5, NUDT7, NUF2, NUGGC, NUSAP1, NUTF2, NXT1, OAS1, ODC1, ODF2, OGT, OIP5, ORAI3, ORC6, P4HA1, PA2G4, PAICS, PALLD, PARP1, PARPBP, PAXX, PBK, PCLAF, PCLO, PCM1, PCMT1, PCNA, PDAP1, PDCD5, PDHA1, PDIA3, PDIA6, PEBP1, PEX11A, PFDN2, PFKFB4, PGAM1, PGK1, PGRMC1, PHB1, PHF19, PHF3, PHF5A, PHF7, PIF1, PILRB, PIN1, PKM, PKMYT1, PLCG2, PLD4, PLIN3, PLK1, PNOC, PNP, PNRC1, POFUT4, POLA2, POLD2, POLD3, POLD4, POLE3, POLH, POLR2F, POLR2G, POLR2I, POLR2K, POLR2L, POLR3K, POMP, POP7, POU2F2, PPIA, PPIB, PPIH, PPM1G, PPP1CA, PPP1R15A, PPP2R1A, PPP5C, PPP6R1, PRADC1, PRC1, PRDM15, PRDX1, PRDX3, PRELID1, PRKDC, PRMT1, PRPF19, PRPS1, PRR11, PRRC2A, PRRC2B, PSAT1, PSMA1, PSMA3, PSMA4, PSMA5, PSMA6, PSMA7, PSMB1, PSMB2, PSMB3, PSMB7, PSMC2, PSMC3, PSMC4, PSMC5, PSMC6, PSMD1, PSMD11, PSMD12, PSMD13, PSMD14, PSMD2, PSMD3, PSMD6, PSMD7, PSMD8, PSME1, PSME2, PSME3, PSMG1, PSRC1, PTBP1, PTGES3, PTMA, PTPN6, PTPRC, PTPRCAP, PTTG1, PUF60, PWP1, PYCR1, RAB11A, RAB2A, RAB33A, RAB5IF, RAC2, RACGAP1, RAD21, RAD23A, RAD51, RAD51AP1, RAD51C, RAD54L, RAD9A, RALY, RAN, RANBP1, RANGAP1, RANGRF, RAP1B, RBBP4, RBBP7, RBBP8, RBL1, RCC1, RCCD1, RDM1, RECQL, REEP4, REXO2, RFC2, RFC3, RFC4, RFC5, RFTN1, RGS13, RGS19, RHEB, RIC1, RMI2, RNASEH2A, RNF26, RNPS1, RPA3, RPF2, RPL11, RPL39L, RPL41, RPL7A, RPN1, RPN2, RPP30, RPS2, RPS26, RRM1, RRM2, RRP7A, RTN3, RUMY1, RUMY2, RUVBL1, RUVBL2, SAC3D1, SACK1D, SAE1, SAMM50, SAR1A, SAT1, SCCPDH, SDF2L1, SDHAF3, SEMA4A, SERBP1, SERF2, SERPINA9, SET, SF3A2, SF3B1, SF3B2, SF3B4, SFPQ, SGO1, SGO2, SHCBP1, SHMT2, SIGLEC10, SIGMAR1, SIT1, SIVA1, SKA1, SKP1, SLBP, SLC16A3, SLC1A5, SLC25A32, SLC25A37, SLC25A39, SLC39A4, SLC3A2, SLIRP, SMC1A, SMC2, SMC4, SMIM14, SMIM20, SMS, SNRNP25, SNRNP70, SNRPA1, SNRPB, SNRPC, SNRPD1, SNRPE, SNRPF, SNRPG, SNU13, SOX5, SPAG5, SPC24, SPC25, SPCS2, SPCS3, SPDL1, SPTSSA, SQSTM1, SRPRB, SRRM1, SRRT, SRSF2, SRSF3, SRSF4, SRSF7, SSB, SSBP1, SSNA1, SSRP1, STIM2, STIP1, STMN1, STRAP, SUGT1, SUPT16H, SUSD3, SYAP1, SYK, SYNC, SYNCRIP, SYNGR2, SYPL1, TACC3, TAF15, TAF6, TAF9, TAGLN2, TALDO1, TASOR, TBC1D10C, TCOF1, TCP1, TECR, TEX30, TFDP1, THOC3, THOP1, THRAP3, TIMELESS, TIMM10, TIMM50, TIMM8B, TIPE1, TIPIN, TK1, TM7SF2, TM9SF2, TMBIM6, TMC6, TMED9, TMEM106C, TMEM107, TMEM109, TMEM141, TMEM154, TMEM156, TMEM160, TMEM70, TMPO, TNIP1, TNNI1, TOMM5, TOP2A, TOPBP1, TPI1, TPX2, TRA2B, TRAP1, TRAPPC4, TRIM28, TRIM59, TRIP13, TRMT10C, TRMT6, TROAP, TTF2, TUBA1B, TUBA1C, TUBA4A, TUBB, TUBB4B, TUBG1, TXN, TXNIP, TXNRD1, TYMS, U2AF1, UBA1, UBB, UBC, UBE2A, UBE2C, UBE2I, UBE2S, UBE2T, UBR7, UCHL1, UCHL3, UCHL5, UCP2, UFD1, UNG, UQCC2, UQCC3, UQCRC1, USP22, UTP6, VAPA, VBP1, VPREB3, VPS29, VRK1, WAPL, WBP11, WDR4, WDR54, WDR76, XPO1, XRCC2, XRCC5, XRCC6, YARS1, YBX1, YEATS2, YEATS4, YIF1A, YWHAB, YWHAE, YWHAH, YWHAQ, YWHAZ, ZBED8L, ZFP36L1, ZFP36L2, ZNF292, ZNF326, ZNF581, ZNF593, ZNF706, ZNG1A, ZNRD2, ZPR1, ZWINT
Column: 41375_2021_1181_MOESM4_ESM.xlsx-HPRT1-Unnamed_7
Caption: Projection (UMAP), with clusters shown on Fig. S4H–J and cluster features provided in Table **S9**  Table S9

Paper: PMC8410602
